Gene lists read by software from the paper's tables and supplementary files (Rummagene). Names were converted to human gene symbols, whatever the organism studied; row order is not kept.

Genes (2401): A1BG, A2M, AAK1, AAMDC, AARS1, AARSD1, AASS, ABCA8, ABCB7, ABCB8, ABCD3, ABCE1, ABCF1, ABHD10, ABHD11, ABHD14B, ABHD15, ABHD5, ABI3BP, ACAA1, ACAA2, ACACA, ACACB, ACAD11, ACAD8, ACAD9, ACADL, ACADM, ACADS, ACADSB, ACADVL, ACAP2, ACAT1, ACAT2, ACBD3, ACE, ACLY, ACO1, ACO2, ACOT1, ACOT13, ACOT2, ACOT9, ACOX1, ACP1, ACP2, ACSF2, ACSL1, ACSL3, ACSL4, ACSS1, ACSS2, ACSS3, ACTA2, ACTB, ACTG1, ACTN1, ACTN4, ACTR10, ACTR1A, ACTR1B, ACTR2, ACTR3, ACY1, ACYP2, ADA, ADAR, ADCY6, ADD1, ADD2, ADD3, ADH1B, ADH5, ADIPOQ, ADISSP, ADK, ADPGK, ADPRS, ADRM1, ADSL, ADSS1, ADSS2, AFG3L2, AFM, AGFG1, AGFG2, AGK, AGL, AGPAT2, AGPAT3, AGPS, AHCY, AHCYL1, AHNAK, AHSA1, AHSG, AIF1, AIFM1, AIFM2, AIMP1, AIMP2, AIP, AK1, AK2, AK3, AKAP12, AKR1A1, AKR1B1, AKR1C1, AKR1C2, AKR1C3, AKR7A2, AKT2, ALAD, ALB, ALDH16A1, ALDH18A1, ALDH1A1, ALDH1B1, ALDH1L1, ALDH1L2, ALDH2, ALDH3A2, ALDH4A1, ALDH5A1, ALDH6A1, ALDH7A1, ALDH8A1, ALDH9A1, ALDOA, ALDOC, ALYREF, AMBP, ANK1, ANK2, ANKFY1, ANO10, ANO6, ANP32A, ANP32B, ANP32E, ANPEP, ANXA1, ANXA11, ANXA2, ANXA3, ANXA4, ANXA5, ANXA6, ANXA7, AOC3, AP1B1, AP1G1, AP1M1, AP1S2, AP2A1, AP2A2, AP2B1, AP2M1, AP2S1, AP3B1, AP3D1, APBB1IP, APCS, APEH, APEX1, API5, APIP, APMAP, APOA1, APOA2, APOA4, APOB, APOC1, APOC3, APOD, APOE, APOH, APOL1, APOL2, APOO, APOOL, APRT, AQP1, AQP7, ARCN1, ARF1, ARF3, ARF4, ARF5, ARF6, ARFGAP2, ARG1, ARHGAP1, ARHGAP17, ARHGDIA, ARHGDIB, ARHGEF2, ARHGEF7, ARIH1, ARL1, ARL2, ARL3, ARL6IP1, ARL6IP5, ARL8B, ARMC1, ARPC1A, ARPC1B, ARPC2, ARPC3, ARPC4, ARPC5, ARPC5L, ARRB1, ARSA, ASAH1, ASL, ASPA, ASPH, ASPN, ASS1, ATAD1, ATAD3A, ATG3, ATIC, ATL3, ATOX1, ATP13A1, ATP1A1, ATP1B3, ATP2A1, ATP2A2, ATP2B4, ATP5F1A, ATP5F1B, ATP5F1C, ATP5F1D, ATP5F1E, ATP5IF1, ATP5ME, ATP5MF, ATP5MG, ATP5MJ, ATP5PB, ATP5PD, ATP5PO, ATP6AP1, ATP6V0A1, ATP6V0D1, ATP6V1A, ATP6V1B2, ATP6V1C1, ATP6V1D, ATP6V1E1, ATP6V1G1, ATP6V1H, ATPAF2, ATRN, ATXN2, ATXN2L, AUH, AUP1, AZGP1, B2M, BABAM1, BAG3, BAG6, BCAM, BCAP29, BCAP31, BCAT2, BCKDHA, BCKDHB, BCL2L13, BCS1L, BDH1, BDH2, BGN, BIN1, BKGD, BLMH, BLOC1S1, BLVRA, BLVRB, BPGM, BPHL, BPI, BPNT1, BPNT2, BSG, BST1, BST2, BTD, BTF3L4, BTNL9, BZW1, C11orf58, C1QA, C1QB, C1QBP, C1QC, C1R, C1S, C2, C3, C4A, C4B, C4BPA, C5, C6, C7, C8A, C8B, C8G, C8orf82, C9, CA1, CA2, CA3, CA4, CAB39, CACNA2D1, CACYBP, CALB2, CALD1, CALR, CALU, CAMK1, CAMK2B, CAMK2D, CAMP, CAND1, CANX, CAP1, CAP2, CAPG, CAPN1, CAPN2, CAPNS1, CAPRIN1, CAPZA1, CAPZA2, CAPZB, CARHSP1, CARS1, CASP14, CAST, CAT, CAV2, CAVIN1, CAVIN2, CAVIN3, CBR3, CBR4, CCAR1, CCDC22, CCDC47, CCDC50, CCDC51, CCDC6, CCS, CCT2, CCT3, CCT4, CCT5, CCT6A, CCT7, CCT8, CD109, CD14, CD151, CD163, CD248, CD2AP, CD34, CD36, CD44, CD46, CD47, CD59, CD5L, CD74, CD81, CD9, CDC37, CDC42, CDC42BPB, CDC42EP4, CDH13, CDH5, CDIPT, CDK5RAP3, CDKN2C, CDV3, CES1, CES2, CETN2, CFB, CFD, CFH, CFHR1, CFI, CFL1, CFL2, CHCHD2, CHCHD3, CHID1, CHMP1A, CHMP1B, CHMP2A, CHMP2B, CHMP4A, CHMP5, CHMP6, CHP1, CIAPIN1, CIRBP, CISD1, CISD2, CKAP4, CKAP5, CKB, CKM, CKMT2, CLASP2, CLC, CLEC3B, CLEC4M, CLIC1, CLIC4, CLINT1, CLIP1, CLMN, CLPB, CLPP, CLPTM1, CLTA, CLTB, CLTC, CLU, CLYBL, CMBL, CMPK1, CNBP, CNDP2, CNN1, CNN2, CNN3, CNOT12, CNP, CNPY2, CNRIP1, COA3, COA6, COASY, COBLL1, COL14A1, COL15A1, COL18A1, COL1A1, COL1A2, COL3A1, COL4A1, COL5A1, COL6A1, COL6A2, COL6A3, COL6A6, COMMD10, COMT, COPA, COPB1, COPB2, COPE, COPG1, COPG2, COPS2, COPS3, COPS4, COPS5, COPS6, COPS7A, COPS8, COPZ1, COPZ2, COQ3, COQ5, COQ6, COQ7, COQ8A, COQ9, CORO1A, CORO1B, CORO1C, CORO7, COTL1, COX4I1, COX5A, COX5B, COX6A1, COX6B1, COX6C, COX7A1, COX7A2, COX7A2L, COX7C, COXFA4, CP, CPM, CPN2, CPNE1, CPNE3, CPOX, CPPED1, CPQ, CPSF6, CPSF7, CPT1B, CPT2, CRABP2, CRAT, CRELD1, CRIP1, CRIP2, CRISP3, CRK, CRKL, CRTAP, CRYAB, CRYL1, CRYZ, CS, CSAD, CSDE1, CSE1L, CSK, CSNK2B, CSPG4, CSRP1, CSRP2, CSRP3, CST3, CSTA, CSTB, CTBP1, CTNNA1, CTNND1, CTPS1, CTSA, CTSB, CTSC, CTSD, CTSG, CTSS, CTSZ, CTTN, CUL1, CUL2, CUL3, CUL5, CYB5A, CYB5B, CYB5R1, CYB5R3, CYBA, CYBB, CYBRD1, CYC1, CYCS, CYFIP1, CYRIB, CZIB, DAAM1, DAB2, DAD1, DAG1, DAP3, DARS1, DARS2, DBI, DBN1, DBNL, DBT, DCD, DCN, DCPS, DCTN1, DCTN2, DCTN3, DCUN1D1, DCXR, DDAH1, DDAH2, DDB1, DDHD2, DDI2, DDOST, DDRGK1, DDT, DDX1, DDX17, DDX19A, DDX39B, DDX3X, DDX5, DDX6, DECR1, DECR2, DEFA3, DEK, DENR, DERA, DES, DFFA, DGAT1, DGLUCY, DHCR24, DHCR7, DHODH, DHRS11, DHRS4, DHRS7, DHRS7B, DHTKD1, DHX15, DHX9, DIABLO, DIAPH1, DLAT, DLD, DLGAP4, DLST, DMD, DNAJA2, DNAJB1, DNAJB11, DNAJB2, DNAJC11, DNAJC13, DNAJC3, DNAJC8, DNM1L, DNM2, DNPEP, DOCK11, DPM1, DPP3, DPP4, DPP7, DPT, DPYSL2, DPYSL3, DPYSL4, DRG1, DRG2, DSC1, DSG1, DSP, DSTN, DTD1, DTYMK, DUSP23, DUSP3, DYNC1H1, DYNC1I2, DYNC1LI1, DYNC1LI2, DYNLL1, DYNLRB1, DYSF, ECE1, ECH1, ECHDC1, ECHDC2, ECHDC3, ECHS1, ECI1, ECI2, ECPAS, EDF1, EEA1, EEF1A1, EEF1B2, EEF1D, EEF1G, EEF2, EFEMP1, EFHD2, EFNB1, EGFR, EHBP1, EHD1, EHD2, EHD4, EHHADH, EIF1, EIF1B, EIF2A, EIF2B1, EIF2B2, EIF2S1, EIF2S2, EIF2S3, EIF3A, EIF3B, EIF3C, EIF3E, EIF3F, EIF3G, EIF3H, EIF3I, EIF3J, EIF3K, EIF3L, EIF3M, EIF4A1, EIF4A2, EIF4A3, EIF4B, EIF4E, EIF4G1, EIF4G2, EIF4H, EIF5, EIF5A, ELANE, ELAVL1, ELOB, ELOC, ELOVL5, EMC1, EMC2, EMC3, EMD, EML1, EML2, EML4, ENAH, ENDOD1, ENO1, ENO2, ENO3, EPB41, EPB41L1, EPB41L2, EPB41L3, EPB42, EPDR1, EPHX1, EPHX2, EPN1, EPRS1, EPS15, EPS15L1, EPS8, ERAP1, ERC1, ERGIC1, ERH, ERLIN1, ERLIN2, ERP29, ERP44, ESD, ESYT1, ESYT2, ETF1, ETFA, ETFB, ETFDH, ETHE1, EVL, EWSR1, EXOC1, EXOC5, EXOC8, EZR, F11R, F12, F13A1, F2, FABP3, FABP4, FABP5, FADS1, FADS2, FAF2, FAH, FAHD1, FAHD2A, FAM114A2, FAM120A, FAM162A, FARSA, FARSB, FASN, FBL, FBLN1, FBLN2, FBN1, FBP1, FBP2, FCGRT, FDPS, FDXR, FECH, FERMT2, FERMT3, FGA, FGB, FGG, FH, FHL1, FHL2, FIS1, FKBP10, FKBP1A, FKBP2, FKBP3, FKBP4, FKBP5, FKBP7, FKBP8, FKBP9, FLAD1, FLG, FLG2, FLNA, FLNB, FLNC, FLOT1, FLOT2, FMOD, FN1, FN3K, FN3KRP, FNTA, FOLR2, FSCN1, FSTL1, FTH1, FTL, FUBP1, FUNDC2, FUS, FYCO1, G3BP1, G3BP2, G6PD, GAA, GALK1, GALM, GALNT2, GALT, GANAB, GAPDH, GART, GBA1, GBE1, GBF1, GBP1, GBP2, GC, GCDH, GCLC, GCSH, GDI1, GDI2, GET3, GFM1, GFPT1, GFUS, GGCT, GGH, GGT5, GHITM, GIMAP1, GIMAP4, GIPC1, GJA1, GK, GLB1, GLG1, GLIPR2, GLO1, GLOD4, GLRX, GLRX3, GLS, GLUD1, GLUL, GLYAT, GM2A, GMFB, GMFG, GMPPB, GMPR2, GMPS, GNA11, GNA13, GNAI1, GNAI2, GNAI3, GNAQ, GNAS, GNB1, GNB2, GNB4, GNG12, GNG2, GNPDA1, GNPDA2, GNS, GOLGA3, GOLGB1, GORASP2, GOT1, GOT2, GPAM, GPD1, GPD1L, GPD2, GPHN, GPI, GPNMB, GPS1, GPT, GPT2, GPX1, GPX3, GPX4, GPX8, GRB2, GRHPR, GRN, GRPEL1, GSK3A, GSN, GSPT1, GSR, GSS, GSTK1, GSTM2, GSTM3, GSTO1, GSTP1, GSTT1, GTF2I, GUK1, GYG1, GYG2, GYS1, H1-0, H1-10, H1-2, H1-3, H1-4, H1-5, H2AC25, H2AC6, H2AX, H2AZ1, H2AZ2, H2BC13, H2BC14, H2BC15, H2BC17, H2BC18, H2BC21, H2BC3, H2BC5, H2BC9, H6PD, HACL2, HADH, HADHA, HADHB, HAGH, HARS1, HBB, HBD, HBG1, HBG2, HBS1L, HCAR2, HCCS, HCFC1, HCLS1, HDDC2, HDGF, HDGFL3, HDHD2, HDHD3, HDHD5, HDLBP, HEBP1, HEBP2, HEPACAM, HEXA, HEXB, HGS, HIBADH, HIBCH, HINT1, HINT2, HK1, HK2, HLA-A, HLA-B, HLA-DPA1, HLA-DPB1, HLA-DRA, HLA-DRB1, HLA-DRB3, HLA-DRB5, HM13, HMBS, HMGA1, HMGB1, HMGB2, HMGCL, HMGCS1, HMGN1, HMGN2, HMOX1, HMOX2, HNMT, HNRNPA0, HNRNPA1, HNRNPA2B1, HNRNPA3, HNRNPAB, HNRNPC, HNRNPD, HNRNPF, HNRNPH1, HNRNPH3, HNRNPK, HNRNPL, HNRNPM, HNRNPR, HNRNPU, HNRNPUL1, HNRNPUL2, HP, HP1BP3, HPRT1, HPX, HRG, HRNR, HSD11B1, HSD17B10, HSD17B12, HSD17B4, HSD17B8, HSDL2, HSP90AA1, HSP90AB1, HSP90B1, HSPA12A, HSPA12B, HSPA2, HSPA4, HSPA5, HSPA8, HSPA9, HSPB1, HSPB6, HSPD1, HSPE1, HSPG2, HSPH1, HTATSF1, HTRA2, HUWE1, HYI, HYOU1, IAH1, IARS1, IARS2, IBA57, IDE, IDH1, IDH2, IDH3A, IDH3B, IDH3G, IDI1, IFI16, IFI30, IGF2BP2, IGF2R, IGFBP7, IGLL5, IKBIP, IL16, ILF2, ILF3, ILK, IMMT, IMPA1, IMPDH2, INF2, INPP5K, IPO5, IPO7, IQGAP1, ISOC1, ISOC2, IST1, ITGA1, ITGA2B, ITGA5, ITGA6, ITGA7, ITGAM, ITGAV, ITGB1, ITGB3, ITIH1, ITIH2, ITIH4, ITPA, ITSN1, IVD, JAK1, JUP, KANK2, KARS1, KCTD12, KDSR, KGD4, KHDRBS1, KHSRP, KIF5B, KLC1, KLC4, KLKB1, KNG1, KPNA4, KPNB1, KPRP, KRT1, KRT10, KRT13, KRT14, KRT16, KRT17, KRT2, KRT3, KRT4, KRT5, KRT6A, KRT6B, KRT73, KRT77, KRT78, KRT79, KRT80, KRT81, KRT83, KRT86, KRT9, KTN1, KYAT3, L2HGDH, L3HYPDH, LACTB, LACTB2, LAMA4, LAMB1, LAMB2, LAMC1, LAMP1, LAMP2, LAMTOR1, LAMTOR2, LAMTOR3, LANCL1, LANCL2, LAP3, LARP1, LARS1, LASP1, LCMT1, LCN1, LCN2, LCP1, LDHA, LDHB, LDHD, LEMD2, LETM1, LETMD1, LGALS1, LGALS3, LGALS3BP, LIMA1, LIMCH1, LIMS1, LIMS2, LIN7C, LIPA, LIPE, LMAN1, LMAN2, LMCD1, LMNA, LMNB1, LMNB2, LMOD1, LNPEP, LNPK, LONP1, LPCAT3, LPL, LPP, LRG1, LRP1, LRPAP1, LRPPRC, LRRC47, LRRC59, LSM2, LSS, LTA4H, LTF, LUC7L2, LUM, LXN, LYPLA1, LYPLAL1, LYRM7, LYZ, LZIC, M6PR, MACF1, MACROD1, MACROH2A1, MAGT1, MAN2B1, MANF, MAOA, MAOB, MAP1A, MAP1B, MAP1S, MAP2K1, MAP2K2, MAP2K3, MAP2K6, MAP4, MAPK1, MAPK3, MAPRE1, MAPRE2, MARCKS, MAT2A, MATR3, MAVS, MB, MBNL1, MBOAT7, MCAM, MCCC1, MCCC2, MCEE, MCTS1, MDH1, MDH2, ME1, ME2, ME3, MECR, MESD, METAP2, MFAP4, MFN2, MGLL, MGMT, MGST1, MGST2, MGST3, MIA2, MIA3, MICOS13, MIF, MIX23, MLEC, MLYCD, MMAA, MMAB, MME, MMUT, MOB1A, MOB1B, MOCS1, MOGS, MPC2, MPO, MPP1, MPST, MRAS, MRC1, MRC2, MRPL11, MRPL12, MRPL15, MRPL3, MRPL4, MRPL44, MRPL46, MRPL47, MRPL50, MRPS11, MRPS15, MRPS17, MRPS21, MRPS22, MRPS23, MRPS27, MRPS31, MRPS33, MRPS35, MRPS6, MRPS7, MRPS9, MSN, MSRA, MT-ATP6, MT-CO2, MT-ND4, MT1G, MT1X, MT2A, MTAP, MTCH1, MTCH2, MTDH, MTHFD1, MTIF2, MTX1, MTX2, MVD, MVK, MVP, MYADM, MYH10, MYH11, MYH14, MYH2, MYH7, MYH9, MYL1, MYL11, MYL12A, MYL12B, MYL3, MYL6, MYL9, MYLK, MYO1C, MYOF, NACA, NAGK, NAGLU, NAMPT, NANS, NAP1L1, NAP1L4, NAPA, NAPG, NARS1, NAXD, NAXE, NCEH1, NCK1, NCKAP1, NCLN, NCSTN, NDRG1, NDRG2, NDUFA10, NDUFA11, NDUFA12, NDUFA13, NDUFA2, NDUFA3, NDUFA5, NDUFA6, NDUFA7, NDUFA8, NDUFA9, NDUFAB1, NDUFAF2, NDUFAF4, NDUFB1, NDUFB10, NDUFB11, NDUFB3, NDUFB4, NDUFB5, NDUFB6, NDUFB7, NDUFB8, NDUFB9, NDUFC2, NDUFS1, NDUFS2, NDUFS3, NDUFS4, NDUFS5, NDUFS6, NDUFS7, NDUFS8, NDUFV1, NDUFV2, NEDD8, NEGR1, NEK9, NES, NFIC, NFKB1, NFS1, NFU1, NHERF1, NHLRC2, NIBAN1, NID1, NID2, NIF3L1, NIPSNAP2, NIPSNAP3A, NIPSNAP3B, NIT1, NIT2, NLN, NLRX1, NME1, NME3, NMT1, NNMT, NNT, NOLC1, NOMO1, NOMO2, NONO, NOTCH2, NPC2, NPEPL1, NPEPPS, NPLOC4, NPM1, NPTN, NQO1, NQO2, NRAS, NRGN, NRP1, NSDHL, NSF, NSFL1C, NSUN2, NT5C, NT5DC1, NT5E, NUBPL, NUCB1, NUCB2, NUCKS1, NUCLEOLIN, NUDC, NUDCD3, NUDT5, NUMA1, NUP214, NUP93, NUP98, NUTF2, OAT, OCIAD1, OGDH, OGN, OLA1, OLFML1, OPA1, OPLAH, OPTN, ORM1, ORM2, OS9, OSBP, OSBPL8, OSTF1, OTUB1, OXA1L, OXCT1, OXSM, OXSR1, P4HA1, P4HA2, P4HB, PA2G4, PABPC1, PABPC4, PACSIN2, PAFAH1B1, PAFAH1B2, PAICS, PAK2, PALLD, PALM, PALM2AKAP2, PALMD, PANK4, PARP1, PARVA, PARVB, PBXIP1, PC, PCBD1, PCBP1, PCBP2, PCCA, PCCB, PCK1, PCK2, PCMT1, PCOLCE, PCYOX1, PCYT2, PDAP1, PDCD4, PDCD5, PDCD6, PDCD6IP, PDE3B, PDHA1, PDHB, PDHX, PDIA3, PDIA4, PDIA5, PDIA6, PDK1, PDK2, PDLIM1, PDLIM2, PDLIM3, PDLIM5, PDLIM7, PDXK, PEA15, PEBP1, PECAM1, PECR, PEPD, PEX14, PFAS, PFDN2, PFDN4, PFDN5, PFDN6, PFKL, PFKM, PFKP, PFN1, PGAM2, PGD, PGK1, PGK2, PGLS, PGLYRP2, PGM1, PGM2, PGM3, PGM5, PGP, PGRMC1, PGRMC2, PHB1, PHB2, PHGDH, PHLDB1, PHPT1, PICALM, PIN1, PIP4K2A, PITHD1, PITPNA, PITPNB, PITRM1, PKM, PLAA, PLAAT3, PLBD2, PLCD1, PLCH1, PLEC, PLEK, PLEKHO2, PLG, PLGRKT, PLIN1, PLIN3, PLIN4, PLOD1, PLOD2, PLOD3, PLS3, PLTP, PLVAP, PLXDC2, PML, PMM2, PMPCA, PMPCB, PMVK, PNP, PNPLA2, PNPO, PNPT1, PODXL, POFUT1, POGLUT1, POGLUT3, POLDIP2, PON1, PON2, POR, POSTN, PPA1, PPA2, PPBP, PPCS, PPIA, PPIB, PPIC, PPIF, PPIH, PPIL1, PPIL3, PPL, PPM1A, PPM1B, PPM1F, PPM1G, PPP1CA, PPP1R12A, PPP1R7, PPP2CA, PPP2CB, PPP2R1A, PPP2R2A, PPP2R5A, PPP2R5D, PPP3CA, PPP3R1, PPP5C, PPP6C, PPT1, PRAF2, PRCP, PRDX1, PRDX2, PRDX3, PRDX4, PRDX5, PRDX6, PREB, PRELP, PREP, PRKAA1, PRKACA, PRKACB, PRKAG1, PRKAR1A, PRKAR2A, PRKAR2B, PRKCD, PRKCSH, PRKDC, PRMT1, PRMT5, PRNP, PROS1, PRPF8, PRPS1, PRPS2, PRPSAP1, PRPSAP2, PRRC1, PRXL2A, PSAP, PSAT1, PSIP1, PSMA1, PSMA2, PSMA3, PSMA4, PSMA5, PSMA6, PSMA7, PSMB1, PSMB10, PSMB2, PSMB3, PSMB4, PSMB5, PSMB6, PSMB7, PSMB9, PSMC1, PSMC2, PSMC3, PSMC4, PSMC5, PSMC6, PSMD1, PSMD10, PSMD11, PSMD12, PSMD13, PSMD14, PSMD2, PSMD3, PSMD4, PSMD5, PSMD6, PSMD7, PSMD8, PSMD9, PSME1, PSME2, PSME3, PSMF1, PTBP1, PTCD3, PTER, PTGES2, PTGES3, PTGIS, PTGR1, PTGR3, PTMA, PTMS, PTP4A2, PTPA, PTPN1, PTPN11, PTPN23, PTPN6, PTPRC, PTRHD1, PUF60, PURA, PURB, PXN, PYCARD, PYGB, PYGL, PYGM, QDPR, QNG1, QPRT, RAB10, RAB11B, RAB13, RAB14, RAB18, RAB1A, RAB1B, RAB21, RAB22A, RAB23, RAB2A, RAB35, RAB3GAP2, RAB5A, RAB5B, RAB5C, RAB6A, RAB7A, RAB8A, RAB9A, RABEP1, RABGGTA, RAC1, RAC2, RACK1, RAD23A, RAD23B, RALA, RALB, RALY, RAN, RANBP1, RANBP2, RANGAP1, RAP1A, RAP1B, RAP1GDS1, RAP2B, RARRES2, RARS1, RASIP1, RBBP7, RBM14, RBM39, RBMS1, RBMS2, RBMX, RBP4, RBP7, RCN1, RCN2, RCN3, RDH11, RDH13, RDH14, RDH5, RDX, RECQL, REEP5, REEP6, RETSAT, RFTN1, RHCE, RHD, RHEB, RHOA, RHOG, RHOT2, RIDA, RNH1, RNPEP, RO60, ROCK2, RPA1, RPL10, RPL10A, RPL11, RPL12, RPL13, RPL13A, RPL14, RPL15, RPL17, RPL18, RPL18A, RPL19, RPL21, RPL22, RPL23, RPL23A, RPL24, RPL26, RPL27, RPL27A, RPL28, RPL29, RPL3, RPL30, RPL31, RPL32, RPL34, RPL35, RPL35A, RPL36, RPL36A, RPL37, RPL37A, RPL38, RPL4, RPL5, RPL6, RPL7, RPL7A, RPL8, RPL9, RPLP0, RPLP1, RPLP2, RPN1, RPN2, RPS10, RPS11, RPS12, RPS13, RPS14, RPS15, RPS15A, RPS16, RPS18, RPS19, RPS2, RPS20, RPS21, RPS23, RPS24, RPS25, RPS27, RPS28, RPS3, RPS3A, RPS4X, RPS5, RPS6, RPS7, RPS8, RPS9, RPSA, RRAGA, RRAGC, RRAS, RRAS2, RRBP1, RSU1, RTN3, RTN4, RTN4IP1, RTRAF, RUFY1, RUVBL1, RUVBL2, S100A1, S100A10, S100A11, S100A12, S100A13, S100A16, S100A4, S100A6, S100A7, S100A8, S100A9, SAA4, SACM1L, SAE1, SAMHD1, SAMM50, SAR1A, SAR1B, SARS2, SART3, SBDS, SBSN, SCAMP2, SCAMP3, SCAMP4, SCARB1, SCARB2, SCCPDH, SCD, SCFD1, SCIN, SCO1, SCP2, SCPEP1, SCRN1, SCRN2, SDC2, SDCBP, SDF2, SDHA, SDHB, SDHC, SEC11A, SEC13, SEC22B, SEC23A, SEC23IP, SEC24C, SEC31A, SEC61A1, SEC61B, SEC62, SEC63, SEL1L, SELENBP1, SELENOF, SEMG1, SEMG2, SEPHS1, SERBP1, SERPINA1, SERPINA3, SERPINA4, SERPINA5, SERPINA6, SERPINA7, SERPINB1, SERPINB12, SERPINB3, SERPINB6, SERPINB9, SERPINC1, SERPIND1, SERPINF1, SERPINF2, SERPING1, SERPINH1, SET, SETD7, SF1, SF3A1, SF3A3, SF3B1, SF3B3, SFPQ, SFXN1, SFXN3, SGCB, SGCD, SGCE, SGCG, SGPL1, SGTA, SH3BGRL, SH3BGRL3, SH3GL1, SH3GLB1, SH3KBP1, SHMT1, SHMT2, SIAE, SIGMAR1, SIRPA, SIRPB1, SIRT2, SIRT3, SKIC8, SKP1, SLC16A1, SLC16A7, SLC1A3, SLC1A5, SLC25A1, SLC25A10, SLC25A11, SLC25A12, SLC25A13, SLC25A20, SLC25A22, SLC25A24, SLC25A3, SLC25A4, SLC25A5, SLC25A51, SLC25A52, SLC25A6, SLC27A1, SLC27A3, SLC2A1, SLC2A4, SLC39A7, SLC3A2, SLC4A1, SLFN5, SLIRP, SLK, SLMAP, SMARCC2, SMS, SNAP23, SNCA, SNCG, SND1, SNF8, SNRPA, SNRPB, SNRPB2, SNRPC, SNRPD1, SNRPD2, SNRPD3, SNRPE, SNRPG, SNRPN, SNTB2, SNX1, SNX12, SNX18, SNX2, SNX3, SNX5, SNX6, SNX9, SOD1, SOD2, SOD3, SORBS1, SORBS2, SORD, SORT1, SPAG9, SPARC, SPCS2, SPR, SPRYD4, SPTA1, SPTAN1, SPTB, SPTBN1, SPTLC1, SQOR, SRI, SRM, SRP14, SRP54, SRP72, SRPRB, SRRM2, SRRT, SRSF1, SRSF2, SRSF3, SRSF4, SRSF5, SRSF7, SSB, SSBP1, SSR1, SSR3, SSR4, ST13, STAT1, STAT3, STAT5A, STAU1, STBD1, STEAP4, STIM1, STIP1, STK10, STK39, STMN1, STOM, STOML2, STRAP, STT3A, STT3B, STUB1, STX11, STX12, STX7, STX8, STXBP1, STXBP3, SUB1, SUCLA2, SUCLG1, SUCLG2, SUGT1, SULT1A1, SUMF2, SUMO2, SUMO3, SUMO4, SUN2, SUOX, SV2A, SWAP70, SYAP1, SYNCRIP, SYNJ2BP, SYNM, SYNPO, SYNPO2, TAGLN, TAGLN2, TALDO1, TARS1, TATDN1, TAX1BP3, TBC1D4, TBCA, TBCB, TCEA1, TCOF1, TCP1, TECR, TES, TF, TFAM, TFG, TFRC, TG, TGFBI, TGM2, TGM3, THBS1, THEM6, THRAP3, THY1, THYN1, TIMM13, TIMM21, TIMM44, TIMM50, TIMM9, TIMMDC1, TIPRL, TJP1, TJP2, TK2, TKT, TLN1, TLN2, TM7SF2, TM9SF2, TMA7, TMBIM1, TMED1, TMED10, TMED2, TMED5, TMED9, TMEM109, TMEM120A, TMEM135, TMEM164, TMEM179B, TMEM205, TMEM245, TMEM33, TMEM43, TMLHE, TMOD1, TMOD3, TMPO, TMT1A, TMX1, TMX2, TMX3, TNC, TNNI2, TNNT3, TNPO1, TNS1, TNXB, TOLLIP, TOM1, TOMM20, TOMM22, TOMM40, TOMM70, TOR1A, TOR1AIP1, TOR1AIP2, TP53I3, TP53RK, TPD52L2, TPI1, TPM1, TPM2, TPM3, TPM4, TPP1, TPP2, TPPP3, TPR, TPT1, TRAP1, TRAPPC3, TRARG1, TRIM25, TRIM28, TRIOBP, TRMT10C, TRMT112, TSFM, TSG101, TSLIG3B, TSN, TSNAX, TSPO, TST, TTLL12, TTR, TUBA1A, TUBA1C, TUBA4A, TUBB, TUBB2A, TUBB4B, TUBB6, TUFM, TWF1, TWF2, TXN, TXN2, TXNDC17, TXNDC5, TXNL1, TXNRD1, TXNRD2, U2AF2, UAP1, UBA1, UBA2, UBA3, UBA6, UBA7, UBAP2L, UBE2I, UBE2K, UBE2L3, UBE2M, UBE2N, UBE2V1, UBQLN1, UBR4, UBXN1, UCHL1, UCHL5, UCP1, UFD1, UFL1, UFM1, UFSP2, UGDH, UGGT1, UGP2, UNC45A, UPF1, UQCR10, UQCRB, UQCRC1, UQCRC2, UQCRFS1, UQCRH, UQCRQ, UROD, USO1, USP14, USP15, USP24, USP47, USP5, USP7, USP9X, UTRN, VAC14, VAMP2, VAMP3, VAMP5, VAPA, VAPB, VARS1, VASP, VAT1, VBP1, VCAN, VCL, VCP, VDAC1, VDAC2, VDAC3, VIM, VKORC1, VKORC1L1, VPS13C, VPS16, VPS26A, VPS29, VPS35, VPS4A, VPS4B, VTA1, VTN, VWA8, VWF, WARS1, WASF2, WBP2, WDR1, WFS1, WNK1, XPNPEP1, XPO1, XRCC5, XRCC6, YAP1, YARS1, YARS2, YBX1, YES1, YKT6, YTHDF3, YWHAB, YWHAE, YWHAG, YWHAH, YWHAQ, YWHAZ, ZMPSTE24, ZNF207, ZNF648, ZYX
Column: srep30030-s2.xls-Quantification-Unnamed_17
Caption: Supplementary Table S2

Genes (300): ABHD10, ACAA2, ACAD9, ACADM, ACADS, ACADSB, ACADVL, ACAT1, ACO2, ACOT13, ACOT2, ACSF2, ACTA2, AFG3L2, AIFM1, AK2, AK3, AK4, ALDH5A1, ALDH6A1, APOOL, ARL6IP1, ASAH1, ATAD3A, ATP1B3, ATP5F1A, ATP5F1B, ATP5F1C, ATP5F1D, ATP5MJ, ATP5PB, ATP5PD, ATP5PO, ATP6V1D, ATPAF2, AUH, BCKDHA, BCKDHB, BCL2L13, BCS1L, BPHL, BSG, C1QBP, CALD1, CBR4, CD151, CD59, CD9, CDH5, CHCHD3, CISD1, CISD2, CKMT2, CLYBL, COA3, COMT, COQ6, COQ7, COQ8A, COQ9, COX4I1, COX5A, COX5B, COX6A1, COX6B1, COX6C, COX7A1, COXFA4, CPT1B, CPT2, CRAT, CS, CSRP1, CTSD, CYC1, CYCS, DCXR, DECR1, DHODH, DLAT, DLD, DLST, DNM1L, DSTN, ECH1, ECHDC2, ECHDC3, ECHS1, ECI1, ECI2, EHHADH, ENAH, ETFA, ETFB, ETFDH, FAHD1, FAHD2A, FAM162A, FASN, FBN1, FECH, FH, FHL1, FIS1, GATD3, GCDH, GCSH, GFM1, GHITM, GK, GLUD1, GPD2, GPX1, GRPEL1, GSTK1, H1-4, HADH, HADHA, HADHB, HDDC2, HDGFL3, HDHD3, HIBADH, HIBCH, HINT2, HK2, HLA-DRB5, HMGCL, HSD17B10, HSDL2, HSPA9, HSPD1, HSPE1, IARS2, IDE, IDH3A, IDH3B, IDH3G, IMMT, ISOC2, IVD, KTN1, L2HGDH, LANCL1, LDHD, LEMD2, LETM1, LIMS1, LIMS2, LONP1, LRPPRC, MACROD1, MAIP1, MCCC2, MDH2, MGST3, MIA3, MICOS13, MLYCD, MMAA, MMAB, MMUT, MOCS1, MPC2, MRPL12, MRPL46, MRPL50, MRPS22, MRPS27, MRPS7, MT1G, MTIF2, MTX2, MYL9, MYLK, NADK2, NDRG2, NDUFA11, NDUFA13, NDUFA2, NDUFA5, NDUFA8, NDUFA9, NDUFAF2, NDUFAF4, NDUFB1, NDUFB10, NDUFB11, NDUFB4, NDUFB5, NDUFB6, NDUFB7, NDUFB8, NDUFB9, NDUFC2, NDUFS1, NDUFS2, NDUFS3, NDUFS4, NDUFS5, NDUFS6, NDUFS7, NDUFS8, NDUFV1, NFS1, NFU1, NIPSNAP2, NIPSNAP3A, NNT, NUBPL, NUCB1, OGDH, OXCT1, OXSM, PCBD1, PCCA, PCCB, PCK2, PDHA1, PDHB, PDHX, PDK1, PDK2, PDLIM7, PECR, PHB1, PHB2, PITPNA, PLEKHO2, PLXDC2, PMPCA, PMPCB, PNPT1, PODXL, PPIF, PRDX3, PRDX5, PSAP, PTCD3, PTGES2, PTMS, PXN, QDPR, RAB13, RAB21, RAC1, SAMM50, SARS2, SCO1, SDHA, SDHB, SDHC, SIRT3, SLC16A7, SLC25A10, SLC25A11, SLC25A20, SLC25A22, SLC25A3, SLC25A4, SLC25A5, SLC25A6, SLMAP, STOML2, SUCLA2, SUCLG1, SUCLG2, TFRC, TGM2, TIMM13, TIMM21, TIMM44, TIMM50, TIMMDC1, TMEM120A, TMT1A, TOMM22, TOMM70, TPPP3, TRAP1, TSFM, TSPO, TXN2, TXNRD2, UCP1, UQCC1, UQCC2, UQCR10, UQCRB, UQCRC1, UQCRC2, UQCRFS1, UQCRH, UQCRQ, VDAC1, VDAC2, VDAC3, VKORC1L1, WARS1, YARS2
Column: srep30030-s2.xls-Human_BAT_enriched_cluster-Unnamed_16
Caption: Supplementary Table S2

Paper: PMC4945940 (part 2 of 3)
